Paper: PMC7567864
Source: Rummagene, which extracts columns of genes from supplementary tables. Genes are given as human symbols even where the study used another organism, and not in the table's order.

Column: 41419_2020_3079_MOESM1_ESM.docx-0-Target_name
Caption: Mapper, we obtained information about the top 300 potential protein targets for cordycepin (Table **S1**)  Supplement table1
Genes (177): ABCD2 ABL1 ABO ADK AHCY AK1 AKT1 AKT2 ALDOA AMD1 AMY1A APRT ARF4 ARHGAP1 ARL5A ATOX1 AURKA AZGP1 BACE1 BCAT2 BIRC7 BMP7 BST1 BTK C1S CASP1 CASP3 CBR1 CCL5 CCNA2 CD209 CDC42 CDK2 CHEK1 CHIT1 CLEC4M CLK1 CSNK2A1 CTSL DAPK1 DCK DCPS DCXR DDX39B DHFR DOT1L DUT EEA1 EGFR EIF4E EPHA2 EPHB4 ERI1 FDPS FKBP3 FOLH1 GALE GALK1 GMPR GMPR2 GNPDA1 GP1BA GSK3B GSR GSTA1 GSTA3 GSTM1 GSTM2 GSTO1 GSTP1 GSTT2 GSTZ1 HADH HAGH HCK HEXB HINT1 HK1 HNMT HPRT1 HSD17B1 HSPA8 IGF1R IL2 IMPA1 INSR ISG20 ITPKA IVD JAK2 KAT2B KIF11 KIT KMT5A LCK LDHB LYZ MAN1B1 MAPK14 MAPKAPK2 MMP1 MMP12 MMP16 MMP3 MMP8 MMP9 MTAP NCS1 NDST1 NME2 NMNAT1 NMNAT3 NNT NOS2 NR3C1 NR3C2 NT5M OAT OTC PAK6 PAPSS1 PCK1 PDE3B PDE4B PDE4D PDE5A PDPK1 PIM1 PIMREG PITPNA PLEKHA4 PMS2 PNMT PPCDC PPP1CC PRKACA PTK2 PYGL RAB5A RAB9A RAC1 RAC2 RAF1 RAN RAP2A REG1A RFK RHOA RNASE2 RNASE3 RNASE4 RND3 SDS SERPINA1 SIRT5 SPR SRC SRM STAT1 SULT1A1 SULT1E1 SULT2A1 SULT2B1 TAP1 TGFB2 TGM2 TGM3 THRB TK1 TNK2 TPH1 TRDMT1 TYRP1 UAP1 WARS1 XIAP ZAP70
